Paper: PMC11911064
Source: Rummagene, which extracts columns of genes from supplementary tables. Genes are given as human symbols even where the study used another organism, and not in the table's order.

Column: ziaf021.nxml-Table_3-Symbol
Genes (15): COL4A1, DCLK1, DHX9, EPS8L2, FMNL3, HSPE1, MDH2, MYH10, NBEAL2, PIP4K2B, PSMD8, RAB3GAP1, RABGGTA, RASA1, XRCC6

Column: ziaf021.nxml-Table_4-Symbol
Genes (30): ALDH1A3, ALPL, AZGP1, CASP14, CRIM1, DSP, FABP5, GJA1, GPRC5A, HMCN1, KRT10, KRT14, KRT16, KRT17, KRT2, KRT6A, KRT6B, KRT80, LAMA4, MELTF, NID1, NID2, S100A8, SERPINB3, SLC2A5, SYT11, TGM1, TGM3, TMEM59, TNC

Column: r1_supplementary_table_1_ziaf021.docx-0-Gene_Symbol
Genes (31): ADA, AGL, COL4A1, DCLK1, DHX9, DPP9, ECHDC1, EEA1, EIF3H, EIF3K, EPS8L2, FMNL3, HSPE1, IDH2, LRRC17, MDH2, MMS19, MYH10, NBEAL2, NPLOC4, PIP4K2B, PSMD8, RAB3GAP1, RABGGTA, RASA1, RELN, SF3B3, SRP72, STK38L, TPP2, XRCC6

Column: r1_supplementary_table_2_ziaf021.docx-0-Gene_Symbol
Genes (40): ALDH1A3, ALPL, AZGP1, BAG5, CASP14, CLEC3B, CRIM1, DSP, FABP5, GJA1, GPRC5A, HAL, HMCN1, KRT10, KRT14, KRT16, KRT17, KRT2, KRT6A, KRT6B, KRT80, LAMA4, MELTF, NID1, NID2, PI16, PIP, POF1B, POSTN, PTX3, S100A8, SERPINB3, SLC12A7, SLC2A5, SYT11, TGM1, TGM3, TIMP2, TMEM59, TNC
